Paper: PMC9622807
Source: Rummagene, which extracts columns of genes from supplementary tables. Genes are given as human symbols even where the study used another organism, and not in the table's order.

Column: 41467_2022_34287_MOESM4_ESM.xlsx-Sheet1-Supplementary_Data_2_Mass_spectrometry_identifying_proteins_co-immunoprecipitated_by_anti-BNC2-FL
Caption: Interestingly, downregulation of ctBNC**2**  Supplementary Data 2
Genes (34): AK2 APOA1 APOL1 ATP5F1B CAPZA2 CCT7 CDK1 CSTA DDX5 ECHS1 EFHD2 FSCN1 FUBP1 GLS HABP2 HNRNPLL HNRNPU KHSRP LRPPRC MYH11 MYH9 PC PTBP2 RACK1 RPL4 RPS6 RUVBL1 SERBP1 SERPINF2 TMPO TPM1 TPM3 UCHL1 VTN

Column: 41467_2022_34287_MOESM4_ESM.xlsx-Sheet1-Unnamed_5
Caption: Interestingly, downregulation of ctBNC**2**  Supplementary Data 2
Genes (6): CDK1 FGFR1 H2BC21 MYH1 TPI1 TUBB4B

Column: 41467_2022_34287_MOESM3_ESM.xlsx-Sheet1-Supplementary_Data_1_Mass_spectrometry_identifying_proteins_co-immunoprecipitated_by_anti-ctBNC2
Caption: with circBNC2 or empty vector. LC-MS analysis (samples from 3 independent experiments, n = **1**)  Supplementary Data 1
Genes (140): ADSL AHCY AIFM1 ALDOA ALDOC ARG1 ATP5F1B BICRA BSG CAPZA2 CAVIN2 CBR3 CCDC122 CCNB1 CCNP CCT2 CCT4 CCT7 CDC37 CDK1 CLTA CNNM2 CPSF7 CRYZ CTSD DARS1 DCTN2 DDX3X DNAH7 DSG1 EEF1D EEF1G EIF2S3 EIF3I EIF4H ELAVL1 EMD ENO1 ENO2 ENO3 EPDR1 ERLIN1 ERO1A ETFB FSCN1 FUBP1 G3BP1 GALK1 GLS GNB4 H1-4 HADHB HBB HLA-A HNRNPA1 HNRNPA2B1 HNRNPA3 HNRNPAB HNRNPM HSPA5 IGF2BP3 KPLCE KPRP LDHB LMNB2 MAP4 MAPK1 MDH1 MT-CO2 MYL1 MYL11 NAP1L1 NCEH1 NONO OLA1 OTUB1 PACSIN2 PCBP2 PCK2 PCNT PDIA3 PDIA4 PGAM1 PGAM5 PGLS PHB2 PHGDH PKP1 POF1B PPP1CA PPP1CB PPP2CA PSMA6 PSMB6 PSMC2 PSMC5 PTBP1 RACK1 RFC4 RNH1 RPL13 RPL15 RPL18 RPL27A RPL7 RPS14 RPS6 RPS8 RPSA RTN4 RUVBL1 RUVBL2 S100A6 SARNP SCRN1 SDK1 SEC22B SEPTIN11 SF3A2 SFN SFXN1 SFXN3 SMARCE1 SMPD2 STAT1 SYMPK TALDO1 TARDBP TCP1 TMPO TP53I3 TPM1 TPM4 TUBA1C TUBB2B TUBB4B TUBB6 UCHL1 YWHAQ ZNF550

Column: 41467_2022_34287_MOESM3_ESM.xlsx-Sheet1-Unnamed_5
Caption: with circBNC2 or empty vector. LC-MS analysis (samples from 3 independent experiments, n = **1**)  Supplementary Data 1
Genes (41): ATP5F1B BFSP1 CAPZA2 CCNB1 CCT2 CCT7 CCT8 CDK1 DEFA1 DLST ECHS1 EFHD2 FARSA FSCN1 GLS HNRNPH1 IL12B KPNA2 MYH10 MYH11 MYH9 MYL6 MYO1D PABPC1 PCLO PDIA6 PKD1L2 PSMA3 RACK1 RBBP7 RPL14 RPL4 RPL8 RPS6 SERBP1 SERPINF2 SERPING1 TPM1 TPM3 TXN VTN
